Paper: PMC9890335
Source: Rummagene, which extracts columns of genes from supplementary tables. Genes are given as human symbols even where the study used another organism, and not in the table's order.

Column: jast-64-6-1144.nxml--Gene_name
Caption: 12A. We identified 31 DEGs in the small intestine of piglets using RNA-seq analysis (**Table 7**)  The results of differentially expressed genes in the small intestine (ileum) between the control and salmonella-infected groupsASRGL1SPON1ECM2CYP1B1OGNZFPM2PI15DCNMT1A-CITED4SGCBDKK2COL1A2MEOX2LRRC17HSPH1AGTR1CALCRLCOL3A1COL5A2CPXM1BPIND6PWWP3BBGNARMCX1
Genes (26): MT-ND6, DCN, OGN, COL3A1, ECM2, SGCB, CALCRL, MT1A, PI15, COL1A2, ARMCX1, PWWP3B, AGTR1, COL5A2, MEOX2, DKK2, CYP1B1, ZFPM2, HSPH1, ASRGL1, SPON1, CPXM1, CITED4, BPI, LRRC17, BGN
